Paper: PMC9254462 (part 3 of 3)
Source: Rummagene, which extracts columns of genes from supplementary tables. Genes are given as human symbols even where the study used another organism, and not in the table's order.

Column: ijbsv18p3621s2.xlsx-ACHN_DEGs_FC_0_p_0_05-Unnamed_22
Caption: Supplementary data - RNA-seq DEGs and GO analysis  Click here for additional data file
Genes (17): ADGRG5, BRINP2, CDKN1C, FMO1, FOXC1, GPR137C, HMGA2, MAB21L4, MAF, NEB, NUF2, PRSS8, SLC5A10, SLC5A11, SMTNL2, SORBS1, TNFRSF9
